Paper: PMC7580939 (part 1 of 3)
Gene lists read by software from the paper's tables and supplementary files (Rummagene). Names were converted to human gene symbols, whatever the organism studied; row order is not kept.

Column: pone.0240975.s008.xlsx-DEGs-merged_symbol
Caption: blood. Of these genes, 966 were differentially expressed in cases vs. controls (Fig 1; **S4 Table**)  Expressed transcripts and differentially expressed genes.DESeq2 output for expressed transcripts (14,055) and DEGs (966); data is provided on separate tabs.(XLSX)  Click here for additional data file
Genes (728): A4GALT AADAC AADACL2 ABCA13 ABCB1 ABCB6 ABCC9 ABHD15 ABLIM1 ACADSB ACHE ACSBG1 ACSL1 ACSM3 ACTA2 ACTL7A ADD2 ADGRB2 ADGRG1 ADGRG3 ADM2 ADORA3 AFDN AGRN AHSP AKAP5 ALAD ALAS2 ALPK2 ALPK3 AMIGO2 AMOTL2 ANGPTL1 ANGPTL2 ANK1 ANKFN1 ANKLE1 ANKRD50 ANKRD9 ANO3 ANXA8L1 AP2A2 AP2M1 APOLD1 AQP1 ARHGAP23 ARHGAP29 ARHGEF12 ARHGEF37 ARL4D ARL5C ART4 ARVCF ASIC5 ASNS ASPDH ASPHD1 ATF3 ATOSB ATP7B ATP9A AXL AZIN2 B4GALNT1 B4GALT4 BAIAP3 BCAR3 BCAS4 BCL11B BCL2L1 BCR BEND4 BEX3 BHLHA15 BICDL1 BOC BPIFB3 BPIFB4 BSPRY BTLA C3 CA1 CA8 CACNA1I CACNA2D1 CACNB2 CAMK4 CAMP CARD11 CARMIL2 CATSPERE CATSPERG CBLC CCDC149 CCDC3 CCDC85C CCL5 CCNB1 CCNDBP1 CCR10 CCR3 CCR4 CCR6 CCR7 CCR8 CCR9 CD160 CD177 CD2 CD209 CD27 CD28 CD300LF CD36 CD3D CD3E CD3G CD5 CD52 CD6 CD70 CD80 CD84 CD8A CD93 CD96 CDH1 CDH24 CDKL1 CDKN2C CENPA CENPT CEP55 CFAP58 CFHR5 CHI3L1 CHPF CHST10 CHST7 CIDEA CLCN2 CLEC2D CLIC2 CLIC6 CLIP4 CLNK CLU CMA1 CMAS CNNM1 CNR1 CNR2 CNTN3 CNTNAP1 COBLL1 COCH COL5A1 COL6A1 COL6A5 COL9A2 CORO2A CP CPEB4 CPN1 CPOX CRAT CREG2 CRYBG2 CSGALNACT1 CSPG5 CTLA4 CTSW CXCL14 CXCR3 CXCR5 CXCR6 CYB5A CYP2U1 DBP DCAF12 DCLRE1B DCLRE1C DDR1 DERL3 DMTN DNAH14 DNAH6 DNAH8 DNAJB4 DOCK3 DOHH DPH7 DPP4 DTHD1 DTNA DTNB DYNC2I2 DYNLRB2 E2F2 ECI2 EDARADD EDIL3 EDNRB EGFL6 ELAPOR1 ELOVL6 EMID1 EML5 ENO2 ENOX1 EOMES EPAS1 EPB41L4B EPB42 EPHB6 EPM2A EPOR EPPK1 ERAL1 ESPN ESYT3 ETNK2 ETS1 FABP5 FADS1 FAM171B FAM180B FAM78B FARP1 FAT1 FAT4 FBLN5 FBN1 FBN2 FBXO3 FBXO31 FCMR FCN2 FCRL5 FCRLA FECH FGFBP1 FKBPL FMN1 FOLH1 FOXO3 FOXR1 FRAS1 FZD2 G6PC1 GAPT GARNL3 GATA3 GATM GCH1 GCSAM GDPD5 GHR GLOD5 GLT8D2 GNAZ GPNMB GPR141 GPR15 GPR171 GPR183 GPR34 GPR55 GPR82 GPR83 GPR84 GPRASP1 GPRC5C GPRIN3 GRAMD2B GRIN2B GSDMA GSPT2 GUCY1B1 GYG2 GYPA GYPC GZMA H1-0 HBM HBS1L HECTD1 HEY1 HHAT HIVEP2 HMBS HPCAL4 HPD HRH1 HS6ST2 HSD17B2 HYKK ICAM4 ICAM5 ICOS ID1 IDO1 IDO2 IFITM10 IFT140 IKZF3 IL12RB2 IL15RA IL17RD IL1A IL1R2 IL2 IL20RA IL23R IL27RA IL2RB IL33R IL36R IL7R INHBA INHBE IRS1 ISG15 ITK ITPR3 JCHAIN JOSD2 KCNA1 KCNA10 KCNJ1 KCNJ3 KCNQ2 KCNQ5 KCTD21 KEL KIAA1549 KIAA1671 KIAA2012 KIF5C KIF7 KLF1 KLF12 KLF5 KLK11 KLRB1 KLRD1 KLRF1 KLRK1 KMO KPNA1 KRT27 LAMC1 LAMP3 LAYN LBH LCK LDHD LDLRAD4 LEF1 LGALS9 LHX6 LIME1 LIPH LMNA LNP1 LOXL1 LPIN2 LRAT LRIG3 LRP1B LRRC1 LRRC46 LRRC75A LTA LTB LTF LYG1 LYPD6B LYSMD2 MAGI3 MAN1C1 MAP3K21 MARCHF3 MARCHF8 MARCO MARCOL MCCD1 MEIG1 MELTF MFHAS1 MFSD2A MMP21 MMP8 MMP9 MPO MPP2 MS4A1 MUC13 MXI1 MYH10 MYH14 MYO1A MYO5B MYO6 MZB1 NAA16 NAP1L2 NAP1L4 NARF NCALD NCAM2 NCOA4 NCR3 NDUFS3 NELL2 NFATC2 NIPAL2 NIPSNAP1 NKAIN1 NKD1 NLRP6 NME9 NMNAT2 NOS2 NPRL3 NR1D2 NT5C3A NUAK2 OAF OAS1 OCIAD2 OLFM1 OLFML3 OLIG1 OLR1 OTOA P2RX2 P2RY10 PABPC1 PAK6 PAQR4 PAQR9 PARD3B PATJ PBDC1 PBX1 PCNX2 PCOLCE2 PDE1C PDE4A PDGFD PDGFRL PDIA2 PDK4 PDPN PGLYRP1 PI3 PIGQ PKD1L2 PKD2L1 PKIA PKLR PLAAT3 PLCE1 PLCL1 PLD4 PLEK2 PLEKHA6 PLSCR5 PMFBP1 PMM1 PNMA2 POU2AF1 PPFIA2 PPM1A PPM1J PPOX PPP1R15B PPP1R16B PPP1R26 PRDX2 PRF1 PRICKLE1 PRKAR1B PRKCH PRKCI PRKCQ PRKCZ PRKG1 PRNP PROM1 PRR32 PRXL2A PSD3 PSMD10 PSMD9 PSME4 PTGDR PTGDR2 PTH1R PTPA PTPMT1 PTPN3 PTPRB PTPRH PTPRR PTPRS PTX3 PVRIG PYCR1 QRFP RAG1 RALA RAP1GAP RAPGEF5 RARRES1 RARRES2 RASGRP1 RAVER2 RBM38 RBP4 RCAN2 REXO2 RFTN1 RGS13 RGS17 RHAG RHBDF1 RHCE RHEX RHOH RIOK3 RIPOR3 RNASEH2A RNF10 RNF43 RORA RORC RPS6KC1 RRAS2 RSAD2 RSPH14 RSPO2 RUNDC3A RYR2 S100A12 S100A14 S100A2 SAMD13 SAMD14 SAMD4A SATB1 SBSPON SCIN SCML4 SCN2A SDC4 SDE2 SEC62 SELENBP1 SEMA3C SEMA4B SEMA5A SEMA6A SEPTIN11 SEPTIN12 SERPINE1 SERTAD3 SETBP1 SFMBT2 SFRP4 SGCE SH2D1A SH2D2A SH3GL3 SH3RF3 SHMT1 SHROOM1 SIT1 SKAP1 SLAMF6 SLAMF7 SLC16A11 SLC16A7 SLC1A3 SLC25A37 SLC25A48 SLC25A53 SLC27A2 SLC28A3 SLC38A3 SLC38A5 SLC4A1 SLC6A4 SLC6A9 SLC7A5 SLC7A6 SLC9A7 SLFN14 SLPI SMCO3 SMYD1 SNCAIP SNX22 SORBS3 SP6 SPATA13 SPATA6 SPATS2L SPIC SPOCK2 SPSB1 SPTA1 SPTB SSBP3 STMN2 STMN3 STOX2 STRA6 SUFU SYNPO SYT11 TACC2 TAGLN TAX1BP1 TBC1D15 TBX20 TBX21 TCF7 TCN1 TCP11L2 TECTA TFR2 TFRC TGFB3 TGFBR3 TGM2 TGM5 THEM5 THEMIS TIMP3 TMCC2 TMEM178A TMEM184A TMEM204 TMEM38A TMEM47 TMOD1 TMPRSS7 TNFAIP6 TNFRSF13B TNFRSF25 TNFSF11 TNIP3 TNK1 TNNI3 TNNT2 TOX TP73 TPH2 TRAF5 TRAK2 TRAT1 TRHDE TRIB2 TRIM10 TRIM22 TRIM55 TRIM58 TRPC3 TRPC4 TRPM6 TSPAN2 TSPO2 TSTD3P TULP2 TXK TXNDC5 TYMS UACA UBAC1 UBASH3A UBE2H UBE2O UBE2R2 UBE2U UCHL1 UNC5CL UNC80 UROD UROS USP14 USP20 USP35 USP43 USP44 USP7 VAV2 VDAC3 VEPH1 VILL VOPP1 VPREB3 VTCN1 VWA1 VXN WBP2NL WDR26 WNK1 XCR1 XKRX XPO7 YBX2 YOD1 YPEL4 ZAP70 ZBTB16 ZBTB32 ZFAND6 ZNF286A ZNF550 ZNF572 ZNF608 ZNF683 ZNF793 ZNF804B ZNF831 ZNRF3

Column: pone.0240975.s010.xlsx-neutrophils-Gene_Symbol
Caption: (RHOA), and nuclear factor kappa B subunit 1 (NFKB1). Further details are provided in **S6 Table**  WGCNA module-trait gene-level data.Module-trait gene-level data for neutrophils, reticulocytes, RBCs, and eosinophils. Each tab contains the genes within each colored module, module membership, gene significance, associated p-values, and an indication of whether a gene was a member of the pathway referenced in the manuscript. For neutrophils and reticulocytes, cluster-level information is also provided for pathway. Each tab also contains a plot of module membership vs. gene significance for all genes within that module.(XLSX)  Click here for additional data file
Genes (1838): AASS ABCD1 ABCF3 ABHD3 ABHD5 ABI1 ABL1 ACAA1 ACACA ACADVL ACAN ACBD4 ACER3 ACO2 ACP3 ACSF3 ACSL4 ACSS1 ACSS2 ACTR1A ACVR1B ACVR2A ADAM8 ADAM9 ADAP1 ADAT1 ADCY4 ADCY9 ADGRE1 ADH4 ADIPOR2 ADNP2 ADORA2A ADSS2 AFDN AFF2 AGAP2 AGFG2 AGO4 AGTRAP AHI1 AIF1 AK3 AKIRIN1 AKT3 ALDH18A1 ALDH3B1 ALG1 ALG6 ALKBH3 ALOX5 ALOX5AP ALPK1 AMDHD2 ANGEL2 ANKRD13C ANKRD13D ANKRD22 ANKRD6 ANKS1A ANP32A ANTXR2 ANXA1 ANXA11 ANXA2 ANXA3 ANXA5 ANXA7 AOAH AP1M1 AP1S2 AP5B1 AP5Z1 APAF1 APCDD1 APEH APLP2 APMAP APOBR APPBP2 AQP9 ARFGAP3 ARFIP1 ARG2 ARHGAP1 ARHGAP15 ARHGAP24 ARHGAP26 ARHGAP30 ARHGAP4 ARHGAP9 ARHGEF1 ARHGEF2 ARID3A ARID4B ARL13B ARL14EP ARL17A ARL2BP ARL3 ARL5A ARL6IP6 ARMC1 ARMCX3 ARPC1B ARPC3 ARPC4 ARRB2 ARRDC3 ARSA ASAH1 ASPH ASPSCR1 ATG101 ATG14 ATG16L2 ATG4C ATG7 ATL3 ATMIN ATP11B ATP13A4 ATP1A1 ATP6AP1 ATP6AP2 ATP6V0B ATP6V0D1 ATP6V1B2 ATP6V1C1 ATP6V1H ATP8B4 ATP9B ATPAF1 ATPSCKMT ATR ATRX ATXN10 ATXN7L2 AURKB AUTS2 B3GAT3 B3GNT4 B3GNT5 B4GALT1 BACH2 BAK1 BASP1 BATF3 BAZ1A BAZ2B BBS5 BCL2A1 BCL2L14 BCL3 BCLAF3 BDH1 BDP1 BICD2 BIRC3 BIRC6 BLOC1S6 BLTP3B BLVRA BLZF1 BMX BNIP1 BNIP3 BRD10 BRD2 BRD3 BRICD5 BRWD3 BSCL2 BTAF1 BTBD1 BTBD10 BTK BUB3 BUD31 C2CD5 C3AR1 C4BPB C5AR1 C5AR2 CA4 CA5B CACFD1 CACNA1E CACUL1 CALHM6 CALM2 CALML4 CAMKK1 CAMKMT CAMSAP2 CAP1 CAPG CAPN1 CAPN14 CAPZA1 CARD19 CARD9 CARS1 CASC3 CASP4 CASP7 CASP9 CAST CAT CBX5 CCDC158 CCDC171 CCDC191 CCDC88C CCDC93 CCND2 CCND3 CCNL2 CCPG1 CCR1 CCS CCZ1 CD163 CD180 CD2BP2 CD300E CD320 CD48 CD53 CD68 CD86 CDA CDC123 CDC16 CDC23 CDC42 CDC42EP3 CDC42SE1 CDC50A CDK10 CDK8 CDK9 CEBPB CEBPZ CEMIP2 CENATAC CENPM CEP104 CEP120 CEP19 CEP20 CEP290 CEP41 CEP57 CERS5 CERS6 CFAP298 CFDP1 CFL1 CFLAR CFP CGGBP1 CHAMP1 CHCHD1 CHCHD7 CHD1L CHD6 CHDH CHM CHMP3 CHTOP CIAO1 CIAO2A CIART CIB1 CIB2 CILK1 CLIC5 CLK2 CLK3 CLK4 CLPB CMSS1 CMTM7 CNDP2 CNOT1 CNOT8 CNPY4 COA6 COASY COCH COG4 COMMD6 COMT COP1 COPA COPB2 COPS8 COQ10A CORO1A COTL1 COX20 CPD CPEB2 CPLANE1 CPNE3 CPNE7 CPPED1 CPSF3 CPSF4 CPTP CR1L CRACR2B CREB3L4 CREG2 CREM CRISPLD2 CRLF3 CRNKL1 CRTC1 CRY1 CSE1L CSF2RA CSF2RB CSF3R CSGALNACT2 CSNK1A1 CSNK1D CSNK1E CSRNP1 CTNNB1 CTNS CTPS2 CTR9 CTSB CTSD CTSF CTSH CTSZ CUBN CWC25 CXCL10 CXCL16 CXCL8 CYB5R1 CYB5R4 CYBB CYREN CYRIA CYRIB CYTH1 DAB2 DAG1 DAGLB DAPK1 DBNL DCAF1 DCAF16 DCAF17 DCPH1 DCTN2 DCTN6 DCUN1D3 DDA1 DDIT3 DDX17 DDX18 DDX3X DDX46 DDX5 DECR2 DEF8 DENND1B DENND2D DENND3 DENND4C DEPDC5 DEPTOR DERL2 DGAT1 DGAT2 DHDH DHFR DHRS1 DHRS7 DHRS9 DHRSX DHX16 DHX34 DHX35 DHX57 DHX9 DIS3L DISP1 DISP3 DMAC2 DMXL1 DNAJA1 DNAJC13 DNAJC16 DNAJC9 DNASE1L1 DNPH1 DOK1 DOK3 DPH5 DPH6 DPM1 DPP9 DPY19L4 DPYD DRC4 DUSP16 DVL1 DYNC1I1 DYNC2H1 E2F3 E4F1 ECD ECHS1 EDEM2 EDEM3 EEF2K EEIG2 EFHD2 EGLN3 EHBP1 EHD1 EIF2A EIF2AK4 EIF2B4 EIF4EBP1 EIF6 ELF1 ELK1 ELMOD3 EMB EMC4 EMC7 EMILIN1 EML2 ENO1 ENO3 ENPP5 ENTPD1 ENTR1 ENTREP3 EPAS1 EPB41L3 EPC1 EPRS1 ERC1 ERCC2 ERCC6L2 ERF ERI2 ESD ESRRA ETHE1 ETS2 EVI2A EVI2B EVL EXOC6 EXOC8 EXOG EXOSC10 EXTL3 EZH1 F12 FAM107B FAM149B1 FAM174A FAM217B FAM228B FAM234A FAM50A FAM76B FAN1 FAR1 FARS2 FARSA FARSB FAS FASTKD1 FBXL5 FBXO24 FBXO25 FBXO33 FBXW11 FCER1G FCGR1A FCHSD1 FCHSD2 FDX1 FEM1B FER FES FEZ2 FFAR2 FGD4 FGL2 FGR FHIP1B FHL3 FHOD1 FKBP5 FKTN FLOT1 FMNL3 FMR1 FNDC3B FNIP1 FNTA FOXJ3 FOXN2 FPR2 FRG1 FSTL3 FTO FUOM FURIN FYCO1 G0S2 GABARAP GALK2 GALNT11 GALNT3 GAPDH GAS2L2 GATAD2B GATB GBA1 GBE1 GCA GCFC2 GDI1 GEN1 GFOD1 GFOD2 GGA1 GGH GGNBP2 GGT1 GIN1 GK GLCCI1 GLIPR1 GLRX GLT1D1 GLYCTK GLYR1 GMFG GMIP GNA13 GNA15 GNAI2 GNAI3 GNB2 GNG2 GNG5 GOLGA2 GOLGA4 GOLGA7 GOLPH3 GON4L GORASP1 GOSR1 GPANK1 GPAT3 GPHN GPI GPKOW GPR108 GPR137B GPR160 GPSM3 GRAMD1A GRAMD1B GRAMD1C GRB2 GRK2 GSK3A GSKIP GSN GTF2E2 GTF3C2 GUCD1 GYG1 GYS1 HCK HCLS1 HDAC8 HEATR3 HEATR5B HERPUD1 HERPUD2 HEXA HEXB HEXIM2 HGH1 HIBADH HIF1AN HINT1 HIP1R HIPK3 HIRIP3 HK3 HLX HM13 HMCES HMGA1 HMGB2 HMGN3 HMGXB3 HMOX1 HNRNPC HNRNPH2 HNRNPU HOOK3 HPRT1 HSBP1 HSD17B10 HSD17B12 HSD17B2 HSDL1 HSF2 HSPA2 HTR7 HTRA2 HVCN1 IARS1 IBTK ICAM3 ICE2 IDUA IER2 IER3 IER5L IFNGR1 IFNGR2 IFT25 IFT57 IFT81 IGFLR1 IGSF3 IGSF6 IKBIP IKBKB IKBKE IKBKG IL13RA1 IL16 IL17RA IL17RB IL18R1 IL18RAP IL1A IL1R2 IL1RAP IL20RA IL22RA2 IL36R IL4R IMMP1L IMMT IMPDH1 ING4 ING5 INPP4A INPP5A INPP5K INPPL1 INSIG2 INSR INTS13 INVS IPO11 IPO9 IQGAP1 IRAG2 IRAK3 IRAK4 IRF3 ISG20 ISG20L2 IST1 ITFG1 ITGA5 ITGB2 ITGB7 ITM2B ITPK1 JADE3 JAZF1 JKAMP JMJD6 JMJD8 JUNB KAT5 KBTBD7 KCNE3 KCNIP2 KCNJ15 KCNJ2 KCNQ1 KCTD17 KCTD20 KDELR2 KDM1B KDM2B KDM5A KEAP1 KHDC4 KHNYN KHSRP KIAA0513 KIAA0753 KIAA0825 KIF1B KIF2A KIF5B KIN KLC1 KLF10 KLF6 KLF7 KLF9 KLHL13 KLHL2 KLHL20 KLHL25 KLHL28 KLHL9 KMO KMT5B KPNA4 KPNA5 KPTN KRAS KREMEN1 KTN1 L3MBTL2 LACTB LACTB2 LAMB3 LAMTOR1 LAMTOR2 LAMTOR3 LAMTOR4 LAMTOR5 LANCL1 LAPTM4A LASP1 LAT2 LBR LCP1 LDAH LDLRAP1 LENG1 LEO1 LEPROT LFNG LGALS12 LGALS3 LIG4 LIMD2 LINS1 LIPE LIPT2 LITAF LLGL2 LMAN2 LMBR1L LMBRD1 LMO4 LMO7 LONRF3 LPCAT1 LPCAT2 LPGAT1 LRBA LRG1 LRIG2 LRPAP1 LRRC28 LRRC75A LRRFIP1 LRRN4CL LSM14A LSM3 LST1 LTB4R LTBR LY86 LY9 LY96 LYSET LYSMD3 LZTS3 MAD1L1 MAFF MAGIX MAIP1 MALT1 MAN1A2 MAP2K5 MAP3K11 MAP3K15 MAP3K2 MAP3K5 MAP4K2 MAP4K4 MAPDA MAPK13 MAPK14 MAPKAPK3 MARCHF1 MARCHF5 MARCHF7 MARCKS MARCKSL1 MAST4 MAT2A MAT2B MAZ MBD2 MBD3 MBNL3 MBOAT7 MBP MBTPS2 MCCC1 MCEMP1 MCL1 MCM7 MCMBP MCTP2 MCUR1 MDN1 MECP2 MED11 MED14 MED17 MED18 MED20 MED29 MED9 MEFV MEI1 MERTK METTL15 METTL22 METTL4 METTL8 METTL9 MFAP1 MFAP3 MFAP3L MFN2 MFSD11 MGA MGST1 MIA MIA3 MICAL1 MICALL2 MICU2 MIDN MIER2 MILR1 MIMS1 MINDY2 MITD1 MITF MKNK1 MLH1 MMAA MMP25 MMS22L MOB2 MOCOS MOGAT1 MPDU1 MPHOSPH8 MPP1 MPRIP MPV17L2 MRE11 MRPL35 MRPL4 MRPL42 MRPL44 MRPS35 MRPS9 MSH3 MSL1 MSL2 MSL3 MSR1 MSRA MSRB1 MT-ND5 MT-ND6 MTCH1 MTF1 MTHFS MTMR14 MTMR2 MTMR6 MTOR MTREX MTRF1 MTSS1 MTX3 MUL1 MVD MXD1 MXD3 MYBL1 MYBPC1 MYD88 MYLIP MYLK4 MYO1F N4BP2 NAA15 NAA35 NAB1 NABP1 NADK NAE1 NAGK NAGLU NAIF1 NAMPT NAT10 NAV3 NBN NCBP3 NCDN NCF2 NCF4 NCKAP1L NCLN NCOA5 NCOR2 NDE1 NDEL1 NDFIP2 NDST1 NDUFA1 NDUFA2 NDUFA6 NDUFV2 NECAP2 NECTIN2 NEDD8 NEDD9 NEK6 NEMF NET1 NEU1 NFAM1 NFE2L2 NFIC NFIL3 NFKB1 NFKBIA NFKBIE NGLY1 NIBAN1 NIN NINL NKAIN1 NKRF NLRP3 NME7 NOA1 NOC4L NOL4L NOL9 NPAT NPC2 NQO1 NR1H2 NR1H3 NRBP2 NRXN2 NSF NSFL1C NT5C2 NT5C3B NT5DC1 NUAK1 NUCB1 NUDT3 NUDT6 NUDT9 NUGGC NUP107 NUP133 NUP160 NUP188 NUP205 NUP37 NUP43 OGFRL1 OGT OPLAH OPN3 ORC5 ORMDL3 OS9 OSBPL10 OSCP1 OSER1 OSTF1 OSTM1 OTOA OTUD4 OTULINL P2RY13 P3H1 P3H3 P4HA1 PACRGL PACSIN2 PAF1 PAICS PAK1 PAK2 PAK3 PALB2 PANK3 PARVG PBX2 PCCA PCF11 PCNA PCNX1 PCOLCE PCOLCE2 PDCD10 PDCD6 PDE6D PDK3 PDLIM2 PDLIM7 PDXK PDZD8 PEAK1 PEF1 PELI1 PET100 PEX11B PFKFB3 PFN1 PGAP2 PGD PGK1 PGLS PGLYRP2 PGM1 PGPEP1 PGS1 PHC1 PHC3 PHF2 PHF20L1 PHKA1 PHKG2 PI4KB PIAS1 PIAS2 PIAS4 PIGC PIGG PIGL PIK3CG PIK3R6 PIM2 PINX1 PIP5K1A PISD PITRM1 PJA2 PLA1A PLA2G4A PLA2G7 PLAUR PLBD1 PLCG1 PLD1 PLEKHA3 PLEKHG3 PLEKHO2 PLEKHS1 PLGRKT PLIN2 PLIN3 PLOD1 PLOD3 PLP2 PLPP6 PLSCR5 PLXDC2 PLXNC1 PMPCA PNISR PNN PNP PNPLA2 POGLUT1 POLD1 POLD2 POLR1A POLR1B POLR2K POLR3A POR PPFIA2 PPM1D PPM1H PPM1K PPM1M PPM1N PPP1CA PPP1CC PPP1R12A PPP1R12B PPP1R15A PPP1R3B PPP1R3D PPP2CA PPP2R1B PPP2R5A PPP2R5C PPP3CA PPP3R1 PPP4C PPP4R1 PPP4R2 PPP4R3B PPP6C PPP6R2 PPT1 PRCP PRDM11 PRDX5 PRELID1 PREPL PRICKLE3 PRIM2 PRIMPOL PRKAB1 PRKAG2 PRKAR1A PRKCA PRKCB PRKCD PRKDC PRNP PRPF18 PRPF3 PRPF40A PRPF8 PRSS57 PRUNE2 PSEN1 PSENEN PSIP1 PSMA1 PSMB1 PSMB3 PSMC6 PSPC1 PSRC1 PSTPIP2 PTAFR PTAR1 PTDSS1 PTEN PTGR1 PTGS2 PTK2B PTPN1 PTPN12 PTPN2 PTPN22 PTPN6 PTPRA PTPRC PTPRE PVR PXN PYCARD PYGL QKI QPCT QRSL1 QSER1 QSOX1 QTMAN RAB11FIP2 RAB11FIP5 RAB18 RAB1A RAB20 RAB24 RAB2A RAB31 RAB32 RAB39A RAB3D RAB4B RAB5A RAB5IF RAB6A RAB8B RAB9A RAC2 RAD51C RAF1 RALB RALBP1 RAP1GAP2 RAPGEF3 RASA1 RASA2 RASAL3 RASGEF1A RASSF2 RASSF3 RASSF4 RASSF5 RASSF9 RAVER1 RBBP4 RBBP5 RBBP6 RBKS RBM15 RBM22 RBM26 RBM39 RBM41 RBM45 RBM47 RBM48 RBMS1 RBPJ RBSN RCN1 RCN3 REC8 REEP5 RESF1 RETN RETSAT RFC1 RFC2 RFC4 RFC5 RFXANK RGL2 RGP1 RGS14 RGS19 RGS2 RGS3 RGSL1 RHBDL3 RHOA RHOC RIF1 RILP RILPL2 RIOK1 RIPK1 RIPOR2 RLF RMDN1 RMND5B RNASEK RND3 RNF13 RNF130 RNF144A RNF144B RNF145 RNF146 RNF167 RNF20 RNF41 RNF8 RNH1 RNMT RO60 ROCK2 ROM1 RP2 RPA2 RPAP1 RPGRIP1L RPN2 RPS19BP1 RPS27L RPS6KA1 RPS6KA5 RPS6KB1 RPTOR RRAGD RRAS RRP1B RSPRY1 RSRC1 RSRP1 RTN4 RUBCNL RUNDC1 RXRB S100A12 S100A9 S100P S1PR4 SAFB SAFB2 SAMD8 SAMSN1 SAP130 SAP25 SAP30 SARAF SASH3 SAT1 SBF2 SCAI SCAMP2 SCARB2 SCFD2 SCN1B SCOC SCYL2 SCYL3 SDC4 SDCBP SDF2 SEC14L1 SEC22A SEC31A SEL1L3 SELENOS SELL SELPLG SEMA3G SEMA4D SEMA6B SEMA7A SEPHS1 SEPTIN8 SERAC1 SERBP1 SERINC3 SERPINA1 SERPINB8 SF3B3 SGCB SGK1 SGK3 SGMS1 SGMS2 SGPL1 SGSM1 SH2B2 SH2D1B SH3BP4 SHC1 SHKBP1 SHOC2 SHQ1 SIAH1 SIN3B SIPA1 SIRPA SKIC3 SLA SLAIN1 SLC10A7 SLC11A1 SLC12A4 SLC12A9 SLC15A4 SLC16A3 SLC19A1 SLC20A1 SLC20A2 SLC25A15 SLC25A20 SLC25A28 SLC25A33 SLC25A40 SLC25A46 SLC26A8 SLC27A2 SLC27A4 SLC27A6 SLC28A3 SLC2A1 SLC2A3 SLC2A6 SLC30A1 SLC31A1 SLC31A2 SLC33A1 SLC35A3 SLC35A5 SLC35B4 SLC35D1 SLC37A3 SLC38A2 SLC43A2 SLC45A4 SLC49A3 SLC50A1 SLC61A1 SLC66A1 SLC66A2 SLC67A2 SLC71A1 SLC7A11 SLC7A7 SLC8B1 SLCO4C1 SLF2 SLU7 SMAD3 SMAP1 SMARCAL1 SMARCD2 SMC6 SMIM22 SMUG1 SNAP23 SNAP29 SNAP47 SND1 SNF8 SNN SNTB2 SNUPN SNX1 SNX18 SNX2 SNX20 SNX21 SNX24 SNX6 SOAT1 SOD2 SORL1 SORT1 SP3 SPACA6 SPAG7 SPART SPATA17 SPATA24 SPECC1L SPG21 SPI1 SPICE1 SPOPL SPP1 SPPL2A SPRTN SPRY1 SPTBN4 SPTLC1 SPTLC2 SQOR SQSTM1 SRD5A3 SREK1 SRGN SRI SRP54 SRRT SRSF9 SS18 SSH3 SSU72 ST3GAL2 ST3GAL4 ST6GALNAC2 STARD3 STARD3NL STARD5 STARD7 STARD8 STAT2 STAT3 STAT5A STAT5B STAT6 STC2 STK10 STK17B STK24 STK38 STK38L STK39 STK40 STRBP STRIP1 STT3B STX11 STX16 STX3 STX4 STX5 STX7 STXBP2 STXBP4 STXBP5 STXBP5L SUCLG1 SUCLG2 SUOX SUPT4H1 SURF4 SVIL SYCP2 SYF2 SYK SYNJ2 SYPL1 SYS1 SYT7 TADA1 TAF1D TAF6L TAF7 TANC2 TANK TAOK3 TAPT1 TARDBP TASOR2 TATDN2 TAX1BP3 TBC1D1 TBC1D10B TBC1D12 TBC1D2 TBC1D23 TBC1D30 TBC1D8 TBCK TBPL1 TCEANC TCERG1 TCIRG1 TCN1 TCN2 TDG TDP1 TEN1 TENT5A TERF2 TES TET1 TFB2M TFDP1 TFE3 TFEB TFEC TFIP11 TGS1 THADA THAP1 THAP6 THOC1 THSD1 THTPA THUMPD2 TIAM2 TIFAB TIMM10B TIMM8B TIPARP TIPE2 TIRAP TKT TLE3 TLR1 TLR10 TLR2 TLR4 TLR6 TMCC1 TMCO1 TMCO4 TMCO6 TMED6 TMED8 TMEM132B TMEM140 TMEM154 TMEM161B TMEM165 TMEM167A TMEM167B TMEM181 TMEM209 TMEM222 TMEM223 TMEM230 TMEM237 TMEM250 TMEM259 TMEM33 TMEM39B TMEM50A TMEM62 TMEM87A TMEM8B TNFAIP2 TNFAIP6 TNFRSF14 TNFRSF1A TNFRSF1B TNFSF13B TNFSF9 TNIP3 TNRC6A TOB1 TOLLIP TOM1 TOPORS TOR1AIP1 TP53INP1 TPD52 TPI1 TPM3 TPMT TPST2 TRAF3 TRAF6 TRAFD1 TRAPPC11 TRAPPC2 TRAPPC2L TRAPPC5 TRAPPC8 TRDMT1 TREM1 TREML2 TRIB1 TRIM56 TRIM69 TRIOBP TRIP6 TRMT1 TRMT1L TRMT61B TRNAU1AP TRNT1 TRPC4 TRPV2 TSEN34 TSGA10 TSLIG1 TSPO TSPYL2 TTC13 TTC3 TTC7A TTI1 TTLL2 TUBAL3 TULP2 TULP4 TXNDC12 TXNDC2 TXNL4B TXNRD1 U2AF1 U2AF1L4 UBA1 UBA7 UBAP2L UBE2A UBE2E1 UBE2E2 UBE2I UBE2J2 UBE2L3 UBE2Q1 UBE2U UBE2W UBE2Z UBE3D UBL3 UBLCP1 UBN2 UBTD2 UBXN1 UBXN2B UGCG UHRF2 UIMC1 UNC13D UNC50 UPF1 UPP1 URB1 URI1 USF1 USF2 USP19 USP2 USP3 USP32 USP33 USP36 USP42 USP45 USP5 USP54 UTP18 UTP3 VAMP3 VAPA VASP VAV1 VDAC1 VIM VMA21 VMP1 VPS13C VPS26B VPS37A VPS4B VPS52 VSIR VSTM1 VTA1 VWA8 VXN WAC WASHC4 WDFY1 WDR1 WDR11 WDR19 WDR41 WDR43 WDR45B WFIKKN1 WLS WTAP WWOX WWP2 XDH XPNPEP3 XPOT YEATS2 YIPF1 YLPM1 YTHDC1 YTHDC2 YTHDF2 YWHAG YWHAZ ZBED1 ZBED4 ZBTB17 ZBTB18 ZBTB33 ZBTB40 ZBTB7B ZC2HC1A ZC3H12A ZC3H14 ZC3H18 ZC3HAV1L ZDHHC15 ZDHHC18 ZDHHC21 ZDHHC24 ZFP36 ZFR ZFYVE27 ZHX3 ZKSCAN1 ZKSCAN2 ZKSCAN8 ZMYM1 ZNF143 ZNF157 ZNF18 ZNF276 ZNF280C ZNF280D ZNF281 ZNF322 ZNF346 ZNF384 ZNF395 ZNF414 ZNF438 ZNF445 ZNF467 ZNF500 ZNF512 ZNF513 ZNF596 ZNF605 ZNF641 ZNF652 ZNF654 ZNF655 ZNF691 ZNF70 ZNF710 ZNF713 ZNF768 ZNF782 ZNF783 ZNF821 ZNF827 ZNF830 ZNFX1 ZRSR2 ZSWIM6 ZSWIM8 ZYX
